Paper: PMC3729658
Source: Rummagene, which extracts columns of genes from supplementary tables. Genes are given as human symbols even where the study used another organism, and not in the table's order.

Column: 1471-2164-14-475-S5.xls-Supplementary_Table_6-UCSC_RefGene_Name
Caption: and gene expression, we integrated the methylation and gene expression data sets. For each HM4**5**  Additional file 5: Table S4IPA (Ingenuity Pathway Analysis) in differentially methylated probes by 10% (DNA methylation) and differentially expressed by 0.5 Log FC (located near transcription start sites). Table S5. Gene Ontology analysis in differentially methylated probes by 10% (DNA methylation) and differentially expressed by 0.5 Log FC (located near transcription start sites). Table S6. List of probes showing coordinated methylation (less methylated) and gene expression (higher expression) in HPAEC. Table S7. List of probes showing coordinated methylation (less methylated) and gene expression (higher expression) in HPVEC. Table S8. List of selected probes associated in genes shown in Table 1. Table S9. List of probes on selected miRs  Click here for file
Genes (304): KCNAB1 GOLGA8B CYRIA TFPI2 HSPG2 MCCC1 GASK1B GPRC5B LRRK1 NHSL1 RORA GRB10 SPATA13 PLA2G4C IL33R RNASE1 MCC FBLIM1 CYTH2 ETNK2 PTPRB TIAM2 SLC12A7 CFH DOCK4 SLC7A7 CYBRD1 AFAP1 STK32B MAGI1 EVC VCAN GJA5 FAT4 RNF122 STMN1 CCDC88C DNAJA4 CUBN MARCHF3 GNG12 GAB1 OSGIN2 TRANK1 ROR1 UTRN TLE1 KLRG1 BACE2 APBB2 VASH1 LAMC2 FAM107B VPS13A LYPD1 TNS1 SULF2 SMURF2 SLC7A14 BMP4 BMP6 LIMK2 HOXA5 CXADR TUBA1A MYO1D RPS23 RPS6KA2 COL5A1 KRT7 STK38L RGS3 ARHGAP29 NRG1 ZNF438 FLRT2 F2RL1 CYTL1 TGFA MYSM1 PCDHB6 PIEZO2 STAB1 ZDHHC21 NFIB SERPINB9 DEPP1 EVA1C NRXN3 CLMN ART4 LTBP2 AMN1 NLGN1 ZHX2 APBA2 C1QTNF5 ANGPTL2 NUDT4 PROCR GMPR SULT1B1 DNASE2 CLSTN3 PTPRE DENND11 CAP2 MMRN2 FBXL13 GPC6 ABCG1 ROBO1 FEZ1 ARHGEF3 TNIK EVA1A CARD11 DNAJB4 MGP MYEF2 EPB41L5 TGFBR3 FBLN5 LTBP3 MTSS1 ZSCAN16 SEMA3G ABLIM1 KCTD1 BEND7 NDRG4 F11R RUNX1T1 ARHGEF28 VWF NFATC2 MFAP2 DIPK1B HSPA4L ZNF462 GPR161 ELMO1 HDAC9 MECOM ALDH1A2 MX2 MAST4 SPOCD1 TMEM217 PLXNB1 ZNF704 NOS3 BLOC1S5 ISYNA1 CADM1 PTPRS MYH10 BAMBI MTMR4 KRT18 NYNRIN CREG1 CHD7 SWAP70 SNAI1 ERC2 DMTN CPNE5 CBLN2 FRMD5 BMERB1 SULT1E1 FERMT3 CCN2 PLXNA4 DPYSL4 DZIP1 SH2D3C TSPAN8 PREX2 PLTP KIF3C ST3GAL6 FLNC GLCE BCL6B HECW2 EPB41 ANO2 PLXNA2 DIO2 ST6GAL1 NCAM2 ACTRT3 PIK3C2B INSR EPHB1 ITGB3 MLXIP GIMAP4 WWTR1 MEST DAPK1 KLF7 SIM1 PCDH12 PFKFB3 FBXO17 GDF6 SLCO1A2 SAMD4A KLHL24 PARD3 EFNB2 COL12A1 MAL2 SCARA3 ANXA3 MFHAS1 SOX4 SULF1 DOCK6 PDLIM5 TSPAN18 RASGRP3 ABI3BP ZSWIM6 PTGFRN EXOC6 DIP2C PLEKHG1 SLC40A1 ARHGAP10 PDE4B DHRS3 MAP1B SYT11 MICAL2 FAM174B THSD7A AAK1 TSPAN2 NSG1 SATB1 IGFBP2 PLSCR4 ITGA6 SPOCK1 SKIL SOX17 USP18 EPHA4 EFNA5 BCHE PKP2 CAMSAP1 TMCC1 IRF6 RHOBTB3 ERG CFLAR CASTOR2 SCN8A SLFN12 SELP HEY2 GABBR2 SLFN11 CDH6 PPP1R16B HTRA1 FAM171A1 SPHK1 TSPYL5 SGIP1 GATA3 FLT1 KLF12 C1RL NOX4 TINAGL1 PLK2 SESN3 EFNA1 RGS7 PGF FLT4 GSDMC CCNJ CROT ITGA4 ST8SIA6 IL6 DAB2IP HHIP MMP16 LRIG1 MEDAG LATS2 NFIA CLEC14A SEL1L3 SEMA5A ICAM2

Column: 1471-2164-14-475-S5.xls-Supplementary_Table_7-UCSC_RefGene_Name
Genes (489): ELOVL6 MALL RCAN3 TRAF3IP2 DCN LRRFIP1 WNT5A GPR39 FOXF1 CTHRC1 ADAM12 TPCN1 RNF17 GTSF1 H4C6 NIBAN1 WDFY2 ELFN2 CDK15 SLC6A6 GALNT16 SQLE UBA7 ABCC4 NR3C1 DPYD STMN2 RYBP TEAD3 SERINC2 STRADB IL15RA ABLIM3 PXK MYO1F HSD3B7 NQO1 EBF3 SLC8A1 COPZ2 PRSS35 LRP4 IFI44L NECTIN3 PPP2R3A CHMP1B DCAF4 PLA1A SPRED2 ADAMTS12 PLAAT3 HTRA3 PHF11 SLC16A12 LHPP COL15A1 BEND6 CYP3A7 APOBEC3B ZNF366 TLR3 CYP19A1 DENND1B KRT81 CD44 NRP1 NID2 IGF2 DDX60 SECTM1 EDNRA CST2 NIPAL3 CA12 ARID5B ARHGAP11B PAG1 NXPE3 F3 APOL6 KCNH1 HHAT FAP PTGFR CYP1B1 COLEC10 CLSPN DUSP10 TM4SF19 GPR68 PLEKHA7 TAP1 MMP19 RFTN1 SPON1 SDC4 AREG LUM TLR6 TNFSF11 OSMR MAP3K20 RGS17 ME1 BMPR1A FST PERP WNT5B TENT5A CTSK SELENBP1 KRT19 FRY CST3 TOP2A CLU GALNT12 UST FDFT1 MITF STRIP2 TDRD9 KYNU AOX1 ITGA11 SLC7A11 RUFY3 MSMO1 SPTLC3 BIN1 BFSP1 INHBA UBE2L6 FADS2 CREB3L1 EGR2 TPD52 FAM167B GRK5 CHPF IGFBP6 HS3ST3B1 DENND2B MEIS1 SULT1A2 IRF1 MXRA7 LIN28B SLC17A5 LTBP1 HFE LYPD6 SLC5A12 PCOLCE CPED1 GPR141 KIAA1217 PRNP SFMBT2 ORAI3 SYNE3 TCN2 SLC2A1 ALDH1L2 KRT34 SH3PXD2A SLC35D1 NRN1 GINS1 GYPC PRDM1 TCF21 GLRX LGALS3BP LOXL1 EPS8 ADAMTSL4 PKIB SEPTIN9 STC2 MAP1A STK10 CD52 LPCAT4 EHD3 PTCH1 MAMDC2 PLCB4 EGFR PDE1A FRRS1 ADGRG1 PTGER2 COL6A3 FAM13A TNFRSF1B APOBEC3F DDX60L RAB30 PLEKHA2 PTPN22 RACGAP1 CAMK2D TCF19 ENPP1 PARP3 FMN1 MRGPRF ACSL5 ACAT2 OSR1 INSIG1 ADGRF5 SLC12A6 PCK2 KCNMA1 SOCS2 SEMA3C CD68 SIK1 SSBP2 GPC1 SERPINF1 CNIH3 GMFG DCLK2 ASAH1 HSPB8 CCBE1 CTTNBP2 RERG SLC12A8 MME PLPP1 COL1A1 CLMP HLA-G HIVEP2 ATP10D APCDD1L MYLK FNIP2 MAEL SLC20A2 ERAP1 DEPDC1 CDA HLA-C OSBPL3 TAPBPL POPDC1 SLC16A4 SOX5 ADGRF1 ADORA2B FLVCR2 CASP8 TLCD4 LRP1 STC1 MTMR2 STEAP2 CDC25B EPHX1 NPC1 CTSH ASPH UNC5C SLC25A21 IFI35 LAT MAP3K5 ABCC3 UACA TMEM88 CCDC69 TMEM45A RBPJ PDGFRA LNX1 OLFML3 LONRF1 GFRA1 ZIK1 IFIT3 FMNL1 BAG2 SLC37A2 AK5 ENTPD1 PRR5L TMTC1 ECM1 IDO1 AFAP1L2 TMCO4 BMF PPP1R3C HSD17B2 STPG1 UGCG GEM PSMB9 NTM LRRN3 TBC1D2 AFF3 IL1RAP VAV3 KAT2B CMKLR2 HACE1 CLDN1 PLAAT4 GALNT15 TRPV2 ACSL3 SEMA7A OGDH CD36 TRERF1 ADCY9 JAG1 KCNJ6 LARP6 RAB11FIP1 SHC3 EPHA7 HERC3 ADM TRPA1 AVPI1 PLAC8 LY6E SAMD12 EMP3 CDC14B GLT8D2 SFRP1 HLA-B ASNS NT5E LPXN SLC7A5 TUSC3 GDA HK2 HSD11B1 LRRC17 PHGDH SLC44A1 APOL1 TNFRSF19 PTPN18 EME1 TRIM16 DPP4 PTH2R CYP27C1 BDKRB2 CTSS CXXC5 ADGRA2 APPL2 RGS10 LIF MMP17 MGAT4C PTGIS CNKSR3 PRR16 BTN3A3 ANGPT1 MGAT5 BAIAP2L1 NEMP2 RUNX2 TLE4 TSPAN4 RASAL3 SERPINI1 TCEA3 XYLT2 MBP ULBP1 CXCL12 SOCS5 SEMA3A TMT1A LRP11 PC VWA5A CYP4V2 ITGBL1 PPARG C1GALT1 EDEM1 SMOC1 HMGA2 TRPS1 JADE2 HGF ANGPTL1 AIG1 SYT9 PSD3 LCP2 PADI1 GLB1L TAP2 HEY1 ARL4C IGLON5 HLA-A PSMB8 PDGFRB SNAI2 SPX ACTC1 SERPINE2 GCOM1 MANBA KCNE4 TBX3 PRKCA GPER1 TRPC3 NRM SERPINB7 C1orf21 CYB5A FAH SLC3A2 LIFR FSTL5 GBP3 BICC1 GABRA2 MSR1 CASP1 SPATA22 LDLR DDR2 ORM2 SQOR MLPH MAN1A1 SORT1 PSEN2 NPFFR2 TTLL7 E2F7 ADRA1D SLC44A4 EML1 HDDC2 PARP14 HIF3A CD248 ZNF486 SERTAD2 PTK2B HS3ST3A1 GRAMD2B ANKRD44 HIPK2 MAPK13 AGMO CSPG4 TNFRSF11B TNS3 LYST HMGCS1 TSPAN1 MEOX2 LOXL4 LPAR1 DNER GALM TRIML2 GREM1 RCAN1 PRIM2 RHBDD1 ERMP1 LAMA2 POGLUT3 CRABP2 LAMB3

Column: 1471-2164-14-475-S5.xls-Supplementary_Table_8-UCSC_RefGene_Name
Genes (12): FLT3 NOTCH4 FLT1 VEGFA VEGFC VWF SELE KDR NOS2 FLT4 NOS3 VEGFB

Column: 1471-2164-14-475.nxml--Selected_genes_showing_changes_in_both_promoter_methylation_and_gene_expression
Caption: to be directly regulated by DNA methylation in our dataset included NOS3, vWF, APOLD1, ANGPTL**2**  DNA Methylation of probes located near transcription start sites of selected genes associated in endothelial function and corresponding gene expression levelsGene symbolNOS3vWFMGPGJA5APOLD1†HIF3A†EphB1†ANGPTL†SELE†FLT1 (VEGFR1) †COL6A3HSD11B1VEGFCHGFANGPT1Genes showing expression changes but no changes in DNA methylationARG2DLL1JAG1JAG2KDR (VEGFR2)HEY2NOTCHEphB2NRP1EphB4
Genes (14): JAG2 DLL1 NOS3 GJA5 NRP1 HEY2 JAG1 COL6A3 HGF MGP ARG2 HSD11B1 VEGFC ANGPT1
